Source: Rummagene, which extracts columns of genes from supplementary tables. Genes are given as human symbols even where the study used another organism, and not in the table's order.

Genes (10): THBS1, PPARG, SMAD1, SLC7A8, HSD11B1, ZBTB16, PSMD4, STX16, CEP68, ASPSCR1
Column: fcimb-12-912492.nxml--Gene_symbol
Caption: and ASPSCR1 ( Figure 6A ). Details of the 10 IRGs are proven in **Table 3**  Top 10 genes that intersect with immune genes among differential genesSTX16CEP68SMAD1ZBTB16PSMD4HSD11B1PPARGSLC7A8THBS1ASPSCR1

Paper: PMC9243365
